Paper: PMC10570192
Gene lists read by software from the paper's tables and supplementary files (Rummagene). Names were converted to human gene symbols, whatever the organism studied; row order is not kept.

Column: 11250_2023_3688_MOESM5_ESM.docx-1-Gen
Caption: to each phenotype to identify the fixed effects models that provided the best fit (**Supplementary material**)  Supplementary file5 (DOCX 51 KB)
Genes (38): ADGRD1, AIPL1, ANXA1, ARAP2, ATP5MK, BCL2L13, CAVIN2, CDKAL1, COL28A1, CSRNP3, CTCFL, DDI1, DIS3, DUSP10, ELOVL2, FBN2, GEN1, GLT1D1, HSD17B7, IFRD1, KDM8, LAMC1, MSRB2, NANS, NCOA3, NOSTRIN, PCLO, PRKCQ, PTPRQ, RNPC3, SHOC2, SLIT3, ST6GALNAC5, ST8SIA2, STMND1, SVIL, TASP1, TPM2

Column: 11250_2023_3688_MOESM2_ESM.xlsx-Hoja2-Unnamed_3
Caption: For CHSE, 20 GO terms were assigned to the ARAP2 gene (Table **S2**)  Supplementary file2 (XLSX 32 KB)
Genes (10): ADGRD1, AIPL1, ANXA1, ARAP2, ELOVL2, FBN2, NANS, PRKCQ, SHOC2, TPM2

Column: 11250_2023_Article_3688.nxml--Gene
Caption: SNPs significantly associated with WHC (p < 0.001, Table 6), located on 16 chromosomes (1–**7**)  Details of SNPs significantly associated with WHC for CHSP using MLMA and nearest candidate genesTPM2PHF20LOC105606211LOC105603826NANSENSOARG00000026349DAPK1FBN2
Genes (5): DAPK1, FBN2, NANS, PHF20, TPM2
